Paper: PMC11977640
Source: Rummagene, which extracts columns of genes from supplementary tables. Genes are given as human symbols even where the study used another organism, and not in the table's order.

Column: MOL2-19-1054-s001.xlsx-S3_DEGs-Unnamed_1
Genes (629): AADAC, AATF, ABCA5, ABCA8, ABI3BP, ABL2, ABLIM1, ACADSB, ACLY, ACOT7, ACOT9, ACTL6A, ACTN1, ADA, ADAM10, ADAM12, ADAM17, ADAM9, ADAR, ADCY6, ADH7, AGFG2, AIM2, AKAP19, ALAD, ALDH3A1, ALDH3A2, ALDH9A1, ALOX12, AMIGO2, ANGPT2, ANGPTL1, ANKRD35, ANKRD6, ANLN, ANXA5, ANXA9, AOX1, APOBEC3B, APOL1, APP, APPL1, AR, ARHGAP20, ARHGAP6, ARPC1B, ARSG, ARSJ, ASAP1, ASAP3, ASPA, ASPM, ATIC, ATP13A4, ATP6V0A4, ATP6V1C2, AURKA, AURKB, BAX, BCAR1, BCKDHB, BCL2L12, BCOR, BFAR, BIRC5, BLNK, BMP1, BNC1, BNIPL, BOC, BRCA1, BRMS1, BSG, BST2, BUB1, C1QTNF7, C1orf116, C3orf52, CA13, CA2, CAB39L, CAPS2, CASP7, CBX3, CCM2, CCNB2, CD151, CD1C, CD276, CDC20, CDC25B, CDC42EP3, CDC45, CDC6, CDCA4, CDCA5, CDH3, CDK1, CDK6, CDKN3, CEACAM1, CEACAM5, CEACAM7, CEBPB, CENPA, CENPL, CEP55, CFL1, CGNL1, CHST11, CIDEB, CILP, CKAP2L, CKS2, CLCA4, CLDN7, CLEC10A, CLEC3B, CLIC4, CLYBL, COBL, COL12A1, COL4A1, COL4A5, COL4A6, COX7A1, CPEB3, CRNN, CSGALNACT2, CTSC, CTTNBP2, CX3CR1, CXCL10, CXCL11, CXCL17, CXCL5, CXCR2, CYP27B1, CYP2C18, CYP2C9, CYP2J2, CYP2R1, CYP3A5, CYP4B1, CYP4F12, CYP4X1, CYSLTR1, DAPK3, DBNDD1, DCBLD1, DCBLD2, DDAH1, DDAH2, DDX60, DENND2D, DEPDC1B, DLGAP5, DNASE1L3, DNMT3B, DOCK9, DPP3, DPT, DSG2, DTL, DUOX2, DUSP10, DUSP6, E2F7, EBNA1BP2, ECHDC2, EFHD1, EFNB1, EFTUD2, EIF5A2, ELF4, EMG1, EMP1, ENDOU, ENTPD7, ENTREP1, EPB41L1, EPHB6, EPHX2, EPHX3, EPSTI1, ERBB3, ESM1, ETFDH, EVPL, EXPH5, EXT1, EXT2, EYA2, EZH1, F10, FAM107A, FAM135A, FAM184A, FAM3B, FAM3D, FAM91A1, FANCI, FAT1, FBXL16, FBXO6, FBXW7, FCHO2, FEN1, FEZ1, FHIT, FJX1, FN1, FNDC4, FOXD1, FOXM1, FOXN2, FOXO4, FSCN1, FST, FSTL3, FUT3, FUT6, FXYD5, GAB1, GALNT12, GALNT6, GAS7, GATM, GBP1, GBP5, GDF10, GDPD3, GGT6, GINS1, GINS2, GJC1, GKAP1, GMNN, GNA12, GNA14, GNB1, GNB5, GNPNAT1, GPD1L, GPR39, GPX3, GRAMD1C, GREM2, GSTM5, GULP1, GYS2, HACE1, HAS3, HAUS2, HAUS8, HDGF, HLA-F, HLF, HOMER3, HOPX, HOXD10, HOXD11, HPGD, HPRT1, HSD17B6, ICA1, IFI16, IFI27, IFI30, IFI35, IFI44, IFI44L, IFI6, IFIH1, IFIT1, IFIT2, IFIT3, IGF2BP2, IGSF10, IKBIP, IL1RAP, IL1RN, IL24, INHBA, IRF9, IRS1, ISG15, ISOC1, ITGA3, ITGA5, ITGA6, ITGB4, ITGB6, ITM2A, ITPR3, KAT2B, KCTD6, KIF14, KIF18A, KIF23, KIF2C, KIF3B, KIF4A, KIT, KLF8, KLHDC1, KRT13, KRT4, LAMB1, LAMB4, LAMC2, LASP1, LGALS3BP, LHFPL2, LIFR, LIMA1, LIMK1, LMNB2, LNX1, LPAR6, LPCAT1, LPIN1, LRP12, LRRC20, LRRC4C, LRRC59, LRRC8C, LSM4, LTBP1, LY6E, M6PR, MAD2L1, MAL, MAMDC2, MAN1C1, MAN2A2, MANSC1, MAOB, MAP2K6, MAPT, MARCKSL1, MCM2, MCM4, MED10, MELK, MET, MGLL, MITF, MMD, MMP1, MMP10, MMP3, MPP7, MRPS17, MRTO4, MSN, MSRA, MTFR1, MTHFD1L, MUC15, MUCL1, MYH9, MYLIP, MYO10, MYO1B, MYO5A, MYRIP, N4BP2L1, NCAPH, NCBP2, NCF2, NCOA1, NDC80, NDE1, NDRG2, NEBL, NEK2, NEK6, NETO2, NFIX, NICN1, NLRC5, NME1, NMI, NMU, NR3C2, NRP2, NT5E, NUP155, OAS2, OAS3, OASL, OCIAD2, P4HA1, P4HA2, PANX1, PAQR8, PARP12, PARP14, PARP9, PAX9, PBX1, PDCD4, PDE7A, PDGFD, PDPN, PDZD2, PEG3, PFDN2, PFN2, PHLDB2, PHYHD1, PITX2, PLA2G12A, PLAGL1, PLAU, PLAUR, PLEK2, PLEKHA6, PLEKHA7, PLEKHM1, PLK1, PLLP, PLOD1, PLP1, PLXNA1, POLR2D, PPARGC1A, PPL, PPP1R3C, PPP2R5A, PPP4R4, PRC1, PRKDC, PRNP, PROCR, PRPF4, PRSS27, PSCA, PSMB3, PSMB7, PSMB9, PSMC3IP, PSMD13, PTHLH, PTK2, PTK7, PTN, PTPRK, PTRH1, RAB11FIP1, RAB20, RAB32, RACGAP1, RAG1, RALGAPA1, RALGPS1, RASSF5, RBM47, RBP7, RFC4, RFWD3, RHOC, RIGI, RMND5B, RNASEH2A, RNF125, RNF217, RORC, RPA3, RPN1, RRAGD, RRM2, RRS1, RSAD2, RSRC1, RTKN, RTP4, RUNDC3B, RUVBL1, SASH1, SCEL, SCG5, SCIN, SCNN1A, SCNN1B, SECISBP2L, SELENBP1, SEMA3C, SEMA3G, SEMA4D, SEMA4F, SERPINA5, SERPINB11, SERPINE1, SERPINH1, SESN1, SFTA2, SH2D4A, SH3BGRL2, SHC1, SHCBP1, SHMT1, SHROOM3, SKA1, SLC15A3, SLC16A1, SLC16A6, SLC1A1, SLC25A24, SLC27A2, SLC27A6, SLC2A9, SLC38A7, SLC3A2, SLC47A1, SLC6A4, SLC75A1, SLC9A1, SLCO1B3, SLITRK5, SNAI2, SNRPB2, SNRPC, SNX10, SNX31, SOCS1, SOD3, SORCS1, SORT1, SP100, SP110, SP140L, SPAG5, SPATA18, SPHK1, SPINK5, SPINK7, SPP1, SPRY4, SSBP2, ST6GALNAC1, STARD3NL, STAT1, STAT2, STC2, STIP1, STK17A, STK3, SYNGR1, SYTL4, TACC3, TAGLN2, TAP1, TCP11L1, TCP11L2, TDRD3, TES, TGFBI, TGFBR3, TGIF1, TGM3, TGM5, TIFA, TIMP4, TINAGL1, TK1, TLE2, TLR2, TMEM100, TMEM132A, TMEM168, TMEM220, TMPRSS11B, TMPRSS2, TMSB10, TNC, TNFAIP3, TNFRSF10B, TNFRSF12A, TNS4, TOP1MT, TOR1A, TP53INP2, TPRG1, TPX2, TRAF4, TREM1, TRIM13, TRIO, TRIP13, TSPAN8, TTK, TTPAL, TTYH3, TYMP, TYRP1, UBASH3B, UBE2L6, UBE2T, UBL3, UPK1A, USP46, USP54, VAV2, VEGFC, VIT, VSIG10, VWA5A, WDR26, WDR54, XAF1, XPR1, ZBTB47, ZC3H6, ZDHHC15, ZDHHC21, ZNF114, ZNF253, ZNF415, ZNF420, ZNF43, ZNF439, ZNF540, ZNF571, ZNF85, ZNF91, ZSCAN18, ZWINT

Column: MOL2-19-1054-s001.xlsx-S6A_DEGs_CAL-33-Supplementary_Table_S6A_Genes_differentially_expressed_between_CAL-33_vec_and_CAL-33_SKA1_cells_RNA-seq_analysis
Genes (236): ABCC5, ABCF1, ABLIM1, ACADSB, ACSS1, AFG2A, AGFG1, AKR1C1, ALCAM, ALDH4A1, APOL6, AR, ARSJ, ATAD3C, ATP1B3, BASP1, BDH1, BDNF, BEND7, BHLHE41, BIRC3, BSG, C12orf75, C3, CA13, CALD1, CASP3, CBY1, CCDC88A, CD74, CD9, CDH2, CDKN2AIP, CEACAM6, CENPU, CFAP97, CFI, CHCHD10, CHD7, CIRBP, CKAP4, CKB, CKMT1A, CKMT1B, CLDN1, CLOCK, COL17A1, COL9A3, COX6C, COXFA4, CPNE3, CPPED1, CRIP2, CST6, CXCL1, CXCL3, CYC1, DCAF13, DHRS1, DHRS9, DHX58, DMKN, DUSP6, DYRK1A, ELOVL4, ELOVL6, EMILIN2, EPB41L2, EPHA4, EPPK1, ERAP2, FARP1, FBP1, FERMT2, FLRT2, FMC1, FNTA, FOXP2, FYB1, GALNT5, GALNT7, GANAB, GATA3, GBP1, GBP4, GBP5, GCLC, GFOD1, GOLIM4, GOLM1, GPNMB, GPRC5B, GRINA, GUCY1A1, GXYLT2, HLA-A, HLA-B, HLA-DPB1, HLA-DRA, HLA-DRB1, HLA-F, HOOK3, HSPB1, IFNAR1, IGFBP2, IGFBP3, IGFBP7, IL1R1, IL1RN, IL7R, INPP4B, IRAG2, IRF1, IRF2, ITGB2, JUP, KIFC2, KLK7, KRT4, LAMP1, LIMCH1, LRRCC1, LY6D, LY6E, LYPD1, LZTS2, MACROD1, MACROH2A2, MAFF, MAN1A1, MAP1B, MGST3, MPHOSPH9, MT2A, MYADM, MYEOV, MYLK, NDUFA1, NDUFA8, NEK1, NFKB2, NKX3-1, NOP53, NPM2, NQO1, NRIP1, NSMCE4A, OSMR, OTUD4, OXCT1, PARD3, PEX39, PGD, PHF11, PI3, PIGR, PIM2, PKP1, PLA2G4A, PLEKHH2, PLTP, PLXDC2, PON2, POPDC3, PPM1G, PRSS16, PRSS23, PSAP, PSMB8, PSMB9, PTPRB, PTPRZ1, PTTG1IP, PXDN, RASEF, RASSF8, RBM47, RCN1, RGMA, RNPEP, S100A14, SACK1C, SEMA3A, SEPTIN6, SERPINB13, SERTAD1, SH3KBP1, SLC12A7, SLC15A3, SLC16A7, SLC16A9, SLC25A22, SLC39A8, SLC5A3, SLC6A14, SNPH, SOCS3, SORBS2, SOX5, ST3GAL6, STC1, STEAP2, SYNJ1, SYTL4, TACC1, TCEA1, TESK2, TFPI, THEM6, TINCR, TLR3, TMC5, TMEM256, TMEM63B, TNFAIP2, TP63, TPM1, TPRG1L, TRAPPC9, TRIB2, TRIM22, TYW2, UBA6, UBE2L6, UGCG, UNC5B, UQCRB, VDAC3, VMA22, WNT10A, WNT9A, WWC2, ZC2HC1A, ZFP36L2, ZNF526, ZNF541

Column: MOL2-19-1054-s001.xlsx-S6B_DEGs_MSK-Leuk1-Supplementary_Table_S6B_Genes_differentially_expressed_between_MSK-Leuk1_vec_and_MSK-Leuk1_SKA1_cells_RNA-seq_analysis
Genes (135): A2ML1, AARS1, ACTA2, ADGRG1, ADRB2, AHCY, ANKRD12, AQP3, ARL2BP, ATP12A, BAG1, BCAT1, BST2, CALML3, CAMK1, CBX5, CDA, CDH3, CDSN, CEACAM6, CFAP97, CLMB, CNFN, COXFA4L3, CRCT1, DOC2A, EDN1, EFCAB5, EHF, EPHB2, FADS1, FAM107B, FAT3, FBXO2, HMGCL, HMMR, HOXD11, IL1RN, IL21R, IL4R, IST1, ITGB1, ITGB6, KLK10, KLK11, KLK5, KLK7, KRCC1, KRT13, KRT14, KRT16, KRT19, KRT6C, KRT7, KRT8, KRT80, KRTCAP3, LCE3D, LCE3E, LCP1, LPCAT2, LPXN, MACROH2A2, MAFB, MAP2, MAP3K7CL, MCM8, MCTP1, MGST1, MLKL, MSRB2, MT1M, MTRF1L, NDRG2, NDUFB2, NIBAN1, NPIPB4, NR2F2, NRCAM, NRP1, NSG1, NXT1, PALLD, PAPSS1, PBX1, PDE1C, PDGFA, PI3, PIK3C2G, PLCB4, PLK2, PLLP, PROCR, PRP4K, PRSS21, PSME3IP1, PTGES, PXDC1, QPRT, RECQL4, RPP25L, RPS19, S100A7, S100A8, S100A9, SCP2, SEPHS2, SKIDA1, SLFN5, SLIT2, SLPI, SPATA17, SPINK5, SPRR1B, SPRR2D, SPRR2E, SPRR2G, SPRR3, SUN3, SYNPO, SYT8, SYTL4, TCF25, TCF4, THUMPD1, TIMP1, TIMP3, TK2, TMOD3, TPGS2, VNN1, VPS35L, WFDC2, WFDC5, ZNF256

Column: MOL2-19-1054-s001.xlsx-S7_SKA1_signature-Unnamed_1
Genes (548): AATF, ABCE1, ABCF2, ABITRAM, ACOT7, ACTL6A, ADNP2, ADORA2B, AEN, AHCY, AHSA1, ALG6, ANLN, ANP32B, APEX2, APH1A, API5, APTX, ARL6IP1, ARL6IP6, ARPC1A, ASF1B, ASPM, ATAD2, ATG3, ATIC, ATP2C1, AUNIP, AURKA, AURKB, BAK1, BIRC5, BORA, BRCA1, BRCA2, BRIP1, BRIX1, BUB1, BUB1B, BUB3, BUD31, CAPRIN1, CCDC59, CCNA2, CCNB1, CCNB2, CCNF, CCT2, CCT3, CCT4, CCT6A, CCT7, CCT8, CDC123, CDC20, CDC25A, CDC25B, CDC25C, CDC45, CDC6, CDC7, CDCA2, CDCA3, CDCA4, CDCA5, CDCA7, CDCA7L, CDCA8, CDCP1, CDK1, CDK2, CDK4, CDKN3, CENPA, CENPE, CENPF, CENPH, CENPK, CENPL, CENPO, CENPQ, CENPS, CEP55, CERS2, CFAP20, CHAF1A, CHAF1B, CHEK1, CHEK2, CHML, CIT, CKAP2, CKAP2L, CKAP5, CKS2, CMSS1, CNOT9, COA7, CPSF3, CSE1L, CSNK2A1, CSNK2B, CSTF2, CTDSPL2, CTPS1, DAP3, DARS1, DBR1, DCLRE1A, DCLRE1B, DDIAS, DDX18, DDX20, DDX31, DDX39A, DDX47, DEK, DENR, DEPDC1, DEPDC1B, DHX33, DHX9, DIAPH3, DIO2, DKC1, DLGAP5, DNAJC9, DNMT1, DNTTIP2, DOCK5, DONSON, DPH6, DPT, DSCC1, DSG2, DSN1, DTD1, DTL, DUSP12, DUT, E2F7, EBNA1BP2, EBP, ECT2, EEF1E1, EFNB1, EFTUD2, EHHADH, EIF4G1, EIF6, ELP4, EME1, EMG1, ENO1, ERCC6L, EXO1, EXOSC10, EXOSC2, EXOSC9, EXTL3, EZH2, FAM91A1, FANCA, FANCB, FANCD2, FANCG, FBXO5, FEN1, FIGNL1, FKBP4, FOXM1, FSCN1, G2E3, GABPB1, GALE, GART, GAS7, GEMIN2, GEMIN4, GEN1, GGCT, GGH, GINS1, GINS2, GINS3, GINS4, GJB3, GLE1, GLO1, GMNN, GNL2, GNPNAT1, GSS, GSTCD, GTF2E1, GTF2H3, GTPBP4, GTSE1, H2AX, H2AZ1, HAT1, HAUS6, HDAC1, HDGF, HELLS, HJURP, HMCES, HMGB2, HMMR, HNRNPAB, HNRNPF, HNRNPM, HNRNPR, HPRT1, HSP90AA1, HSP90AB1, HSPA4, HSPA8, HSPE1, HYLS1, IARS1, IL1RAP, ILF2, ING2, INTS13, IRF6, ITGB3BP, ITPR3, KCTD5, KDM1A, KHDRBS1, KIF11, KIF14, KIF15, KIF18A, KIF20A, KIF20B, KIF23, KIF2C, KIF4A, KNTC1, KPNB1, LAMC2, LAS1L, LBR, LCLAT1, LDHA, LIN9, LMNB1, LMNB2, LPAR3, LRP8, LRR1, LRRC42, LYAR, MAD2L1, MAGOH, MAIP1, MAPKAPK5, MASTL, MCCC2, MCM10, MCM2, MCM3, MCM4, MCM5, MCM7, MCM8, MED27, MELK, MFAP1, MIS18A, MKI67, MOB1A, MPHOSPH9, MRGBP, MRPL13, MRPL18, MRPL19, MRPL3, MRPL42, MRPL47, MRPL50, MRPS17, MRPS18B, MRPS35, MRPS5, MRRF, MRTO4, MSH2, MSH6, MST1R, MTBP, MTERF3, MTFR1, MTFR2, MTHFD1, MTHFD1L, MTIF2, MYBL2, MYO19, NAE1, NAT10, NCAPD2, NCAPD3, NCAPG, NCAPG2, NCBP1, NDC1, NDC80, NEDD1, NEIL3, NEK2, NELFCD, NIF3L1, NIFK, NIP7, NME1, NMI, NOL11, NOP14, NOP58, NRAS, NRG1, NSD2, NTAQ1, NUDT15, NUF2, NUP107, NUP133, NUP153, NUP155, NUP160, NUP35, NUP37, NUP58, NUP62CL, NUP93, NUSAP1, OIP5, ORC1, ORC5, ORC6, PA2G4, PAICS, PAK1IP1, PALB2, PARP1, PARPBP, PATL1, PBK, PCNA, PDCD10, PDSS1, PFKP, PGK1, PHF6, PIGW, PKM, PLEK2, PLK1, PLK4, PLP2, PMAIP1, PNO1, POC1A, POGK, POLA1, POLD3, POLE2, POLE3, POLQ, POLR1F, POLR3C, POLR3F, PPAT, PPIH, PPIL1, PPP4C, PRC1, PRIM1, PRKDC, PRMT5, PRPF4, PRPS2, PRR11, PSAT1, PSMA1, PSMA4, PSMB1, PSMB2, PSMB7, PSMC3, PSMC3IP, PSMD10, PSMD14, PSMD2, PSMD5, PSMG1, PTBP1, PTRH2, QTRT2, R3HDM1, RACGAP1, RAD21, RAD51AP1, RAD54B, RAD54L, RANGAP1, RBBP8, RBL1, RBM28, RCC2, RFC2, RFC4, RFC5, RFWD3, RIF1, RIOK1, RMI1, RMI2, RNASEH2A, RNF26, RNPS1, RPAP3, RPF1, RPF2, RPP40, RRM1, RRM2, RRP1B, RRS1, RTTN, RUVBL1, SAAL1, SAE1, SASS6, SCAMP3, SCO1, SF3B6, SGO2, SHCBP1, SHOC1, SIGMAR1, SINHCAF, SKA2, SKA3, SKP2, SLBP, SLC16A1, SLC1A5, SLC25A13, SLC25A40, SLF1, SMC2, SMC3, SMC4, SMYD2, SNRPA, SNRPB, SNRPB2, SNRPD1, SPAG5, SPC24, SPC25, SPDL1, SRPK1, SRSF9, SS18, SSRP1, STARD4, STIL, STIP1, STMN1, SUPT16H, TACC3, TAF5, TASP1, TBC1D31, TBP, TCF19, TDG, TEX30, TFDP1, TGS1, TICRR, TIPIN, TK1, TLCD1, TMEM177, TMEM209, TMEM69, TMPO, TOP2A, TOPBP1, TP63, TPX2, TRA2B, TRIP13, TRMT10C, TRMT5, TRMT6, TROAP, TRUB2, TSEN15, TTC27, TTF1, TTI1, TTK, TUBA1B, TUBA1C, TUBB, TUBG1, TXLNG, TYMS, U2AF2, UBA2, UBE2C, UBE2T, UHMK1, UHRF1, UNG, URB2, USP1, USP39, UTP14A, UTP18, UTP4, UTP6, VRK1, WBP11, WDHD1, WDR3, WDR76, WRNIP1, XPO1, XPO5, XRCC4, XRN2, YARS1, YARS2, YEATS4, YES1, ZBTB2, ZNF367, ZNHIT3, ZWILCH, ZWINT
